Paper: PMC12164099
Source: Rummagene, which extracts columns of genes from supplementary tables. Genes are given as human symbols even where the study used another organism, and not in the table's order.

Column: 13148_2025_1908_MOESM2_ESM.xlsx-Table_S1-Table_S1_Mendelian_randomization_results_of_cis-eQTL_and_childhood_asthma; 13148_2025_1908_MOESM2_ESM.xlsx-Table_S2-Unnamed_1
Genes (36): APOM ARL6IP4 B3GALNT1 BLVRA BTN3A1 CLEC2D DEXI GPX3 H3-3A HADH IRF1 ITFG1 KMT5A LIN9 MPHOSPH9 MRM1 NCKIPSD NSFL1C OSGIN2 P4HA2 PARD3B PIK3C3 PNMT PPP2R3C RNF144B STX17 STX4 TBC1D20 TDRD9 TNIP1 TPSAB1 TRAM2 TRIM8 UGDH VAMP5 ZNF646

Column: 13148_2025_1908_MOESM2_ESM.xlsx-Table_S3-Table_S3_SMR_results_of_cis-eQTL_and_childhood_asthma; 13148_2025_1908_MOESM2_ESM.xlsx-Table_S3-Unnamed_2
Genes (35): APOM ARL6IP4 B3GALNT1 BLVRA BTN3A1 CLEC2D DEXI GPX3 H3-3A HADH IRF1 ITFG1 KMT5A LIN9 MPHOSPH9 NCKIPSD NSFL1C OSGIN2 P4HA2 PARD3B PIK3C3 PNMT PPP2R3C RNF144B STX17 STX4 TBC1D20 TDRD9 TNIP1 TPSAB1 TRAM2 TRIM8 UGDH VAMP5 ZNF646
